Paper: PMC10962698
Gene lists read by software from the paper's tables and supplementary files (Rummagene). Names were converted to human gene symbols, whatever the organism studied; row order is not kept.

Column: NIHMS1972962-supplement-Table_S6.xlsx-Condensin_Complex_Component-Gene_Name
Genes (8): SMC4, NCAPD3, NCAPG, NCAPG2, NCAPH, NCAPH2, NCAPD2, SMC2

Column: NIHMS1972962-supplement-Table_S6.xlsx-Cohesin_Complex_Component-Gene_Name
Genes (11): STAG1, SMC3, STAG2, WAPL, PDS5A, STAG3, SMC1A, SMC1B, PDS5B, REC8, RAD21

Column: NIHMS1972962-supplement-Table_S6.xlsx-THOC_Complex_Component-Gene_Name
Genes (7): THOC1, THOC6, THOC7, ALYREF, THOC5, THOC2, THOC3

Column: NIHMS1972962-supplement-Table_S3.xlsx-Mass_Spect-Si-PhosphoProteomics-Protein_Name
Genes (1840): SLC39A6, DOCK1, RCC2, ACLY, MAP2, TMX2, KIF7, CPSF6, PPP4R2, ZNF106, ALKBH1, USP14, DNAJC2, TFDP1, PRUNE1, LLGL1, LSM12, MAF1, SLC5A6, MPHOSPH10, WASF1, LIN28A, DOCK5, BNIP2, SMCHD1, TTI1, ARHGAP23, LRP2, RANGAP1, IPO7, GPATCH3, TXN, C12orf43, TOX4, EIF3D, AJUBA, ZNF593, SNX15, SPAG7, SRF, DYNC2I1, TSSC4, SMARCC1, ANKIB1, DHX36, RNPS1, IFT54, EME1, RPL23A, CAPRIN1, ATXN2, RLIM, KAT6A, TUT4, NDRG3, NCOA7, DVL2, HIC2, OSBPL8, MTHFD1L, RAD23B, CCNK, NVL, TOPBP1, ZNF185, AIMP2, DYRK1A, TOP2A, SAMHD1, PTPN21, ARID1B, SLF2, GAB2, PRPSAP1, GZF1, ISYNA1, PARP2, GTF2F2, RSL1D1, PUM3, APC2, STARD7, SPDL1, HIRIP3, ARL14EP, MSANTD2, RRM2, ARHGAP11A, CHORDC1, GAB1, RRP15, NPM3, ADAM17, DNTTIP2, NDUFAB1, PGAM1, ZC3H18, NOL4L, MAP2K2, EIF2S1, CCT4, CCT5, RPS27L, ING2, GEMIN5, FLNA, TERF2IP, IGF2BP3, NIBAN2, YJU2, CPOX, TAF1C, GFPT2, EPB41L4A, UBXN2B, PSMA5, DUSP8, CDCA3, PALM3, EEFSEC, PPP2R5E, RANBP1, ZNF48, ZDBF2, CCDC25, SPRY4, CCDC86, E2F7, TFIP11, ZNF646, SUV39H2, POLA1, CETN2, CAP1, UHRF2, STX4, PHF8, SEMA4B, FXR2, MBD2, VRK3, GNL2, RBMS2, BRD7, JPT1, DACT3, RTN4RL2, FADD, EIF3A, WBP11, PSMD12, TCP11, MTCL2, SDE2, ENKD1, MTHFD1, FANCI, USP16, TFEB, GRK2, NIBAN1, ESS2, TRMT6, DLGAP5, DCP1A, WIPI2, TRMT13, SASH1, ZCCHC9, BTG1, RPL15, SNX16, NAA15, STRAP, PGRMC1, DDX5, CLASP1, RGS19, PSEN1, CCDC6, ANP32A, GPSM3, SMC3, NMD3, INPPL1, BAIAP2L1, NEDD4, ARHGAP35, ARMC10, PAN3, NOL8, ZW10, DENND2A, MEPCE, MELK, LYSMD1, UBE2R2, FBXO5, ZEB1, EPOP, NADK, ZBTB9, HSPD1, CDK5RAP2, IWS1, RIPK1, USP8, SCAP, SH3BP4, THUMPD1, ATP11C, AFAP1, CRTC2, USP29, TNRC6B, HDGF, CASP7, OTUD4, PTMS, CLASP2, VIRMA, COMMD10, PSMD9, RETREG3, SALL4, FBXO10, SLC12A4, AAAS, CEP170, PAK4, DYNC1LI1, KDM2A, TAX1BP1, ANKRD28, CRNKL1, AURKB, SH3BP2, ZNRF2, SOX1, RICTOR, SUZ12, PEX14, LCOR, NOP56, TUBA1C, SLC1A4, TRA2B, TRMT44, RBMX, CDK10, GJB5, UIMC1, TSC22D4, HSP90B1, PAK2, HARS1, BBS10, MYH10, GTSE1, BORA, BCAS3, SHROOM2, SUPV3L1, FKBPL, CCT8, FHOD1, ABCC1, BCCIP, CFAP36, GTF2E2, VAMP4, ZNF436, API5, KLC3, ICE1, POGZ, GMPS, GLYR1, PNMA5, FAM76B, SRBD1, TOMM70, CCDC120, PPP1R12C, ILF2, ADNP2, USP5, SEC62, AKR1B1, NCBP1, UNG, NDRG1, SCAMP3, ZNF148, MTFR1L, DEK, MTUS2, CENPC, PCNA, RPS3, MT2A, RBBP5, ZGPAT, RPS27A, RPP30, USP15, MPHOSPH8, HSD17B4, ESCO2, ZNF280D, PROSER2, RPS27, GIGYF1, POLR1G, ARHGEF12, GAS2L1, CHCHD3, RANBP3, PSMD1, CDS2, CDYL2, DAP, F2RL1, PPP1R1A, SP3, NSRP1, CRTC1, SLC39A10, SUPT7L, PLEKHA1, KIF14, ZSCAN21, SNX24, PWP2, EMD, CAAP1, MDC1, CKB, CAPRIN2, ARMCX3, HMGA2, ALMS1, KLF2, RPL11, PNN, USP53, RNF14, F2RL3, TMED8, MASTL, DHX9, OPLAH, IRF3, ARPC1B, IGF2BP1, CHD2, RFC4, CTNNA1, WDR4, SETD1A, MAK16, GABPA, POLR2A, RRP9, TBC1D13, KRTCAP2, VASP, CCNB2, PBX2, PPP1CB, SNX11, TET1, LRCH3, BRIP1, PPP6R2, CBFA2T2, PRPSAP2, GNPAT, HDLBP, FSAF1, LUZP1, GTF2A1, ANKRD17, RNF168, SNX18, SLX4, WDFY3, MOV10, ERCC5, ARHGAP5, TENT4A, RRP1B, VDAC2, CDK1, SYNJ1, ANKRD11, ARAF, SLC7A7, SRSF1, ATXN10, LENG8, EPS8L2, CCAR2, CCDC97, TAF12, RAD54L2, PRR14, SIK2, KLC2, GSK3B, TCEA3, STK11IP, AKT1S1, RNF213, MYPN, MAP1B, UBQLN2, PRKCA, CCDC93, WWC1, RRS1, STEAP1, CYBC1, CAND1, NONO, RAB12, METTL3, ENC1, SCNM1, UBR5, PSMD2, GOLGA4, FAM53C, ARHGEF17, SLCO4C1, MPHOSPH9, ZNF518A, FAM110B, ACTR8, ZMYM2, KDM7A, MTMR2, EXO1, EDC3, INTS3, TRMT5, RSRC1, CAMSAP1, RPL24, DARS1, RBM25, ZNF263, NUFIP1, GRIP1, KIAA0586, MCMBP, RBM7, PRPF38B, FNTB, FGD1, COX7B, SRSF9, GATAD2B, UBE2O, KIAA1143, RHPN2, OSBP, AHCYL1, OSTM1, CENPT, CDK18, FEZ2, BAZ1B, MED19, M1AP, PLCL2, AP3B2, CDT1, TAF2, SLC20A1, NCBP3, UBE4B, ATP5F1C, GGA2, NUP107, SPHK2, SRGAP2, DDA1, JADE1, KIF5B, SMNDC1, ATAD5, RNF10, HLTF, TPX2, CPSF1, INTS13, RAPGEF2, SF3B1, RAD23A, GJB3, CHERP, ATP13A1, PMS2, TAF7, WRAP53, TOPORS, MTIF2, H1-5, RPLP0, CDC42SE1, HSP90AA1, DIDO1, PCCA, DDX20, SRSF3, NPAS2, NEK9, PTPRK, KLC4, NUCLEOLIN, C1orf35, PIAS1, DCAF5, PIP4P2, EIF4E2, AARSD1, CDC5L, ZIC5, ESF1, GPBP1L1, PDZD8, RMDN3, PLEKHM1, PRKD3, RPS11, COPE, ADSS2, GORASP1, REV1, RPLP1, FKBP4, PELP1, CDC34, HSPA5, RTCB, TMX4, ZC3H14, IGF2R, MCM5, RANBP10, PAPOLG, TXNL4A, AKAP19, PRPF3, MCM2, XPC, CPSF3, PDLIM5, PLCG1, TOP1, TELO2, EIF3C, CDKN2AIP, ACOT1, SLC35A5, POLDIP3, ADH5, PHF23, USP26, FNDC3B, CLPX, ZFAND3, SAFB, TOMM20, GTF2F1, TRRAP, PAGR1, TMEM184B, ACSS2, EEF2, HMCES, USP54, USP9X, ARIH2, DENND2B, ATG4D, LASP1, PLEKHO2, RRP12, TXNL1, TTC1, CPAP, MARK1, METTL14, PDRG1, RPL4, RPL8, RIOK1, KDM3B, MLF2, ORC2, PRKCI, MCRIP1, LIN37, FZR1, ARGLU1, MAST3, RPS9, SNX17, VAPA, TARDBP, UBE2J1, ERCC6L, TRIM3, EZHIP, GIGYF2, MAST2, TRAPPC14, TRAPPC12, PCIF1, EVA1B, CIP2A, PABIR1, MAP2K4, LUC7L3, HNRNPUL2, PRRC2B, PPAT, POLD3, RAB3GAP2, LAMTOR1, CD2BP2, RACGAP1, NAA30, TRMT1, PSIP1, ADRM1, TPR, PLEKHF2, KPNA2, CDC42EP4, E2F4, PITPNC1, SSB, MACROH2A2, NUP160, SNX2, NKTR, AGPS, ZNF462, SLC26A2, NUDT5, HSPG2, CCDC12, CDC16, BRF1, PACSIN2, BTBD10, AP3B1, LARP4, CCDC61, IFT88, NELFA, BNIP3L, CSTF2T, IFT74, RSBN1, RBSN, L3MBTL2, RPL32, PPP1R14A, TRIM44, MREG, CLGN, EI24, TFCP2L1, ZGRF1, WDR43, HMGN2, BAP1, TJAP1, PANK1, RIC8A, RPP25, LTV1, SEC63, NRBP1, PARD6B, PCGF6, ATG2A, ARL6IP4, GNL3, PINX1, KMT2C, SIK3, BCLAF3, H1-4, CCNL2, TRAM1, SAMD4B, KLF10, CEP170B, MZT2B, RASIP1, HORMAD1, PPP1R11, TPD52L2, LARP7, TALDO1, TLK1, CDK4, POLR2C, CENPA, NUP93, ETV3, LSM8, CC2D1A, ARFGEF1, CBX3, TJP2, PROSER1, BRD4, ZNF609, MTUS1, BOP1, SERF2, ETFA, GKAP1, MLLT3, METTL16, NAF1, PIN4, H2AX, WDR12, PASK, CTDP1, ANLN, HPS3, NRK, SURF2, UFD1, TRMT10A, RBM28, BAZ1A, ATM, PTPN13, MAP2K6, SRSF2, ZCCHC8, NME2, COQ9, MAP3K11, TAF3, RPS20, RBM17, DHX15, RALA, CDK11B, DDX21, POLR1F, PRDX6, ZNHIT3, DLGAP3, KIF11, KMT5C, SAP30, RPL37, NUP133, KPNA6, ARHGAP17, IK, OFD1, BICRAL, SLC22A5, SLC20A2, MCPH1, ELOA, E2F6, PPP1R13L, IMPACT, CTTNBP2NL, ZNF574, BRAT1, SRSF5, SLC35F2, TEAD2, PHIP, EML4, FOXO3, RPL13, CLK3, POM121, ATL2, PTPN12, ZFP36L2, C18orf21, PLEKHH1, NUP210, SALL1, ACP6, FAU, CSNK2B, OSTF1, PDCD5, NCOA3, ALKBH3, SNX29, MACF1, PANX1, NECAP1, RBM33, IRF2BP2, FARP1, TRIM28, MED26, SAFB2, CRKL, RCOR1, EIF3E, IFT46, BRD8, SIPA1L3, GJA1, RBM8A, RAD18, TCF3, ITPKA, MYO1E, UBE2S, KIF23, GON4L, NMT2, TSPYL2, TKT, SAMD1, FAM193A, HEXIM2, GRWD1, EIF4B, C1orf52, FOXO1, PGK1, FCHO2, SDC4, STX12, GPRASP1, RBM3, PCYT1A, CDC37, FTSJ3, TLE4, MTA3, KLF13, EXOSC5, GRB7, CRMP1, HMGB2, DDX50, SRP14, YES1, ATAD2, KTI12, RPS3A, HDAC1, PTDSS1, AKAP8L, RERE, ZNF428, FNTA, ZNF652, SRFBP1, ATF7IP, FBXO28, TAGLN2, DYNC1H1, SLC38A4, CYCS, UNC119, PDCL3, HMOX1, EHD1, PDAP1, FHIP2A, TNRC18, NCOR2, NCKIPSD, CSRP1, ID4, MTMR7, PITPNB, HEATR3, KARS1, REXO1, XRCC1, AMOTL2, HDAC6, TAB2, C1orf21, RCC1, ARHGAP21, KMT5A, DDX39A, EPB41L2, NR2C2, MRTFB, UHRF1, ZFR, CARHSP1, LRWD1, MXRA7, GPRC5A, WDR46, SETD6, ADAM19, PDCD11, SMARCA2, PGM2, SPATS2, WDR44, ALPL, SRPK1, FLNB, MORF4L2, HSPA9, NRDC, L1TD1, BIN1, UBXN4, BZW1, KIF1A, SNX5, NEXN, NUP214, SART1, ATF6, FLII, PACS1, C1QBP, PAK1IP1, VPS51, MCM3, TWF1, RPLP2, RPL27A, DYNC1LI2, PCNX3, CTPS1, GLUD1, MAP2K1, DNAJC17, TNRC6C, RIPK2, VPS4B, KGD4, DNMT3L, FYRD1, DES, SMTNL2, DPY19L1, PPIL4, ZNF622, STUB1, TSR2, SNX12, USP1, TRIM71, SP1, TASOR2, CYB561, SGSM3, PSMA1, PBDC1, CEP152, IER2, MNS1, CBX1, ACO2, GPATCH8, STMN3, RPL31, CAP2, RAB11FIP5, UTP20, CLCC1, AHCTF1, HMGA1, CEP131, DTD1, DNAJC21, SFSWAP, BRD9, AP4E1, SLC4A7, ZZZ3, SMG1, SOD1, TXNDC9, CNOT3, TET2, RBMX2, DR1, CCNY, C9orf78, MIOS, AKAP12, EIF3G, CCDC14, TUT1, RPL12, PDHA1, PARVA, ATR, DOCK11, TMEM40, ASS1, DENND2C, BRCA2, DBT, RABL6, BCKDK, SHB, PALD1, RNF4, INTU, LIN52, EIF5B, DPM1, PSMA3, MCRS1, PTOV1, SIRT1, PSRC1, PURG, AHDC1, MSANTD3, DDX54, KIAA1671, RPL18A, FGD6, E2F8, KIF21B, HTATSF1, PRPF40A, ALG13, CDC6, NUP62, VCPIP1, SERBP1, SNURF, CD2AP, RPAIN, UBAP2, BRMS1L, DSG2, PHAX, DPH2, PABPN1, SURF6, RPL7A, STIM1, ASXL2, EGFR, STAM, FNIP1, VPS35, NASP, PSMD3, RAI14, MVB12A, MTMR10, POLR3C, PYCARD, KHDRBS1, GPATCH4, BIN2, JADE3, MYO5A, TTF1, STX7, C2CD2L, MTREX, ZRANB1, CASP8AP2, CCNA2, TMEM71, SAP30L, MAST4, MAP4K1, CCT2, CMSS1, FANCD2, KAT8, NMT1, ARFGEF2, STIP1, WAPL, NUDC, THOC2, SOX2, MBD3, UPF2, KIAA0232, FKBP3, EIF2A, WWC2, SETD1B, RPL3, NFATC2IP, DPYSL3, RPL26, DCK, APPL1, MCM10, PATL1, EAF1, SLC2A1, HSPH1, SLU7, FAM117B, PGM3, SH3BP1, WDR77, AMPH, RAD51AP1, GAPDH, SACK1H, SLC9A1, DGKQ, WDR70, AFF4, LDLRAP1, TBC1D2B, ZC3H11A, TBCB, RNF20, PDS5A, TAF6, USP36, CKAP2, CC2D1B, MLH1, C14orf93, MYBBP1A, NECTIN3, ENTREP1, DDX3X, WDR33, NHERF1, RPUSD2, EXOSC10, TACC1, RPL23, SYAP1, DHX8, RAVER1, SAP30BP, FAM169A, NAA38, ZNF639, BMP2K, CHCHD2, DLG5, COTL1, GPALPP1, GATAD2A, CHD4, ARMC1, FNDC3A, MAGI1, NUCKS1, NUP188, LYAR, LYSMD3, HDAC5, ULK1, RFC2, TOE1, SKP1, WWP2, CDC25A, NAP1L4, ALS2, EEF1A1, EIF4E, G3BP1, HMGN1, UBA1, ATP5F1A, RILPL1, KIF18B, MAP3K1, SUPT16H, BAG3, RFX5, ELOB, GCLC, TAF11, ISCU, NOM1, CDC25C, CHAMP1, MYADM, STMN1, DNAJC5, RPS8, TRPS1, KLF3, ZNF318, KANK3, ZC3H8, DNMT1, GTPBP4, LIG1, MRGBP, NOP58, PLCD1, MORC1, NPAT, CDR2, FOXK2, DDX51, CEP85, DROSHA, MTA1, SLC25A46, DCP2, MARCKS, TIPRL, ABCF1, MRM3, MST1, VPS13B, EPS8, EIF3F, SUPT6H, PPP6R1, WTAP, PEX19, GABARAPL2, REM2, CKAP4, ZBTB14, PTPN14, CBX8, ASH2L, NEFM, NUP98, INO80B, UBL7, UBXN1, CENPU, NEFH, RPL18, NEFL, PLEKHA2, NKAP, NCAPH, MED15, NQO1, SLC7A6OS, EPS15, MYH9, NECAP2, CNOT12, TXLNA, DGCR8, RRAGC, ATN1, HDAC2, ARFGAP2, ZIC3, DMAP1, CDCA2, UTP15, CCDC117, PER1, DPPA2, DNAJC8, FAF1, CFDP1, ZNF219, TRIM25, RABGAP1, BRPF1, AKAP8, PHF12, EFHD2, GNL3L, GOLM1, RPS17, BASP1, PDIA6, SLX9, EXOC4, NIPBL, APOBR, FOXK1, TULP3, MTMR14, RPS10, SPINDOC, EXOC8, PPM1G, SGO2, RPS26, FBXO15, CTU1, RNASEH2A, PPP1R13B, ZFHX2, PRPF38A, TBC1D2, SOWAHC, SLC12A2, DMXL1, USP45, HCFC1, ERF, ELF4, SPG21, SLC43A2, FBXO42, RPL35, THSD1, TMEM115, SEC61B, POLL, RPL17, SLIRP, RPAP3, NOP2, CEP350, PPIG, GRSF1, DAXX, FANCA, GTPBP1, HMGN5, ATG2B, EFTUD2, DMAC1, HYLS1, RIOK3, RBM44, PRMT2IP, MED9, INTS12, SGPP1, ZWINT, PARP1, MCM7, EDC4, LEO1, DENND1A, KLF12, KIF20A, MCM6, ITGA6, RYBP, PRAG1, ESRRB, PEAK1, GGA3, RPL6, RHBDF2, MAPK1, ANP32B, PDZD4, PTMA, SRP68, DHX29, PPP1R7, MCM3AP, SOX11, RC3H1, BLM, ENO1, GAS2L3, SNAP23, WDR55, ZNF518B, RPS4X, ATG4B, GLI2, SLBP, ILRUN, NDUFAF2, HACD3, YTHDF1, MYG1, SOBP, NDC1, AMPD2, NOPCHAP1, ELL2, IMPA1, CPNE1, ZNF296, AVEN, TRIM24, COPS3, SF3A1, TCOF1, KDM1A, BAG6, FLCN, ABRAXAS2, ILK, IMPDH2, KLHDC4, PPME1, PAF1, CDX1, RPS19BP1, ARL6IP6, SLC2A3, ZFYVE19, MORC2, LRCH1, ATP2B1, MCF2L, EEIG1, DENR, PDCD4, DPYSL2, RBBP4, PGD, FRMD8, EIF2AK3, KLF16, PARD3, CXXC1, DDX17, NHSL2, RPS25, U2AF2, PHF2, DDX47, USP4, LACTB2, NUP50, TRAP1, KIF4A, FNBP4, MPND, SUGP1, GIT2, OIP5, IRS2, C1orf174, KIAA0930, MCM4, ARHGEF5, ZMYM3, MAPKAPK2, SLC7A1, TBC1D25, RNF2, APOOL, PPP2R5A, RGCC, PES1, ZC3H13, USP39, NACA, RANBP2, RBBP7, CWF19L2, SRSF6, FAM133B, CWC27, THADA, DSN1, AGO2, SLAIN2, KDM3A, PRRT3, ZCCHC7, PMAIP1, KHSRP, SKA3, BRWD3, UCK2, PRR12, PSMA2, CLK2, ELL, FMN2, ATP5F1B, TBC1D15, EIF1AD, SNTB2, EHD3, CKAP2L, RRAGD, RPS5, CEP76, RPRD1A, AGAP1, HAT1, DGAT1, HEXIM1, KIF15, OSR1, TMEM245, NFRKB, GPHN, ALDH4A1, PUS10, PRRC2A, AIMP1, HMGCS1, LLGL2, NSD1, WDR75, SMARCA5, ZNF281, NAA10, CDC20, NAP1L1, ERCC4, TTC4, NUP155, TUBB3, LRRC42, DBR1, PGM1, WDR37, CDKL5, KIF18A, TRIP12, NIT2, TMEM51, USP38, UTP18, PRC1, KIF13A, MIEF1, PSPC1, MTA2, RNF40, SSX2IP, ERI1, KRI1, CTNNBL1, ZC3H3, RPA1, EP300, SMARCAD1, HSP90AB1, SENP2, CTNNAL1, SLC43A1, AFG2A, RB1CC1, ZNF516, UVRAG, FAM13B, SGO1, EFS, TMCO1, MPHOSPH6, NOP53, SHCBP1, RECQL5, HSPBAP1, MAP7, RBM34, FABP3, RBM19, SPECC1L, PLXNA1, KLC1, RPL29, GIT1, WDTC1, CEP78, NGRN, HSPBP1, STARD10, GSK3A, ZBTB11, MACIR, LPIN3, MEF2D, TUT7, PAIP2, LRRC47, NOC2L, SMARCD2, ORC1, BYSL, SACK1G, TRA2A, PSME4, RTF1, MIS18BP1, CDK7, DNAJC7, MB21D2, SEC31A, RPSA, SMG6, RPL37A, NGDN, YY1, PSMF1, GMEB2, ERRFI1, SNX30, H1-3, UTF1, MSH6, RAN, NSUN2, BIRC2, APEX1, NCOA5, ATRX, PPP1R8, AGAP3, USP42, CTNNB1, DCPS, SQSTM1, TMEM131, SUDS3, GPKOW, SALL2, SARNP, FBL, HIRA, ZNF592, SPTBN1, SEC23IP, TOP2B, RAB1A, R3HCC1, TICRR, DDX10, TANC1, RAB3IP, HLCS, OCIAD1, RNF34, ELL3, ASF1A, PRDX1, SRSF4, EXOC1, LSM11, ZFP37, SLC7A3, CMTR1, DDX55, NOL10, NCKAP5L, CENPV, CHMP2B, RIPOR1, EIF5, USP24, DNAJA1, CASC3, RNF169, PWP1, INTS1, TEX2, SH3BP5L, PLEKHA6, JMJD1C, PCNP, KPNA3, PAICS, CSDE1, SOS1, TMX1, ARHGAP12, BAD, TBC1D10B, PTK7, SNAPC1, KIF1C, ZNF451, AP2M1, CUL3, SCAF8, ISY1, ZFX, TAB3, RPL30, ACTL6A, NEK1, ARNT, FBXO31, PLCE1, SPRTN, ZFHX3, DMD, CMKLR1, ADNP, KDM4C, ABITRAM, MRNIP, RBM15B, KIF22, RIOK2, ATP1A1, ALKBH5, NPM1, NXF1, QRICH1, PAK1, PACRGL, GYS1, PARP4, CEP89, UBE2I, CBL, VGLL4, BRCA1, TARS1, SNIP1, SECISBP2L, USP20, KCTD3, CCSAP, TCP11L1, RNASEH2B, DDX24, CCP110, EEF2K, SRPK2, OSBPL11, CCNL1, ALYREF, REST, SYNE2, N4BP1, KLF4, CLSPN, TEPSIN, RALBP1, ST14, YTHDC2, TSEN2, PGRMC2, SLC1A5, ARPP19, TRIM41, KNL1, GPN1, CBX2, ITGB3BP, PDK1, CCAR1, MAP4K4, TRIM2, SOX13, INTS10, ZNF800, POLE, NUMBL, BICRA, CHRAC1, MACO1, FRA10AC1, RPS2, CACTIN, SEMA4D, ATP7A, PRR11, BLTP3B, SYVN1, BSDC1, LBR, ARHGAP1, FANCG, AP3D1, TDRP, RELB, ASCL2, HDIP1, TMEM11, CLTC, UTP14A, VPS4A, GPS1, DPPA4, TRIM32, REV3L, PRRG4, MORC3, RPL22, SUPT5H, CACNA1A, AKIRIN2, GLI1, NUP35, DDX18, TMF1, DYNC1I2, HSPA8, JUP, CCDC138, UTP11, CHD1, PIEZO1, COIL, ALDOA, SENP3, POLA2, CAND2, SSR1, ITGB1BP1, EMC8, PPP1R2, YBX1, PPM1J, ZNF830, STT3B, PAXIP1, TSNAX, RCOR2, THUMPD2, EPRS1, OBI1, CRAMP1, HECTD1, MRPL30, BUB1B, KNOP1, SREK1IP1, BEND3, RNASEH1, SBDS, CBY1, BARD1, UGDH
